Source: Rummagene, which extracts columns of genes from supplementary tables. Genes are given as human symbols even where the study used another organism, and not in the table's order.

Genes (6): CCL2 PKNOX1 PTGS2 SPI1 ITCH SOCS3
Column: fcimb-10-00312.nxml--Target
Caption: in the inflammation process by activating innate and acquired immune responses during CVB3 infection (**Table 3**)  MiRNAs involved in immune and inflammationROR-γtPU.1–RelAPKNOX1SOCS3ITCHNLRX-1COX-2Rab27BMCP1

Paper: PMC7343704
